Paper: PMC9873981 (part 19 of 20)
Gene lists read by software from the paper's tables and supplementary files (Rummagene). Names were converted to human gene symbols, whatever the organism studied; row order is not kept.

Column: mmc3.xlsx-BrM108-Hugo_Symbol
Genes (611): A1BG, A2M, AARD, ABCA12, ABCA13, ABCA5, ABCA7, ABCB1, ABCB5, ABCB6, ABCC9, ABHD12B, ACOT11, ACSM4, ACTN2, ACTN4, ADA, ADAM17, ADAM18, ADAM19, ADAMTS19, ADAMTS3, ADAMTS6, ADAMTS9, ADGRB3, ADGRD2, ADGRG3, ADGRG4, ADGRL2, ADRA2B, AFF2, AGBL3, AHCTF1, AHCY, AHNAK2, AIFM3, AKAP10, AKAP7, AKR1B10, ALB, ALDH1L2, ALKBH1, ALPI, AMHR2, ANHX, ANKRD17, ANKRD30A, ANKRD36C, ANKRD55, ANKRD6, ANO9, ANTXR2, ANXA6, ARHGAP35, ARHGEF15, ARL14EPL, ARVCF, ASAH1, ASAP2, ASXL3, ATF6B, ATG9B, ATM, ATP13A1, ATP5F1A, ATP5PO, ATRNL1, ATXN3, BAD, BAIAP2, BECN2, BRD8, BRINP3, C10orf90, C12orf56, C1S, C4orf17, C6orf52, CABP2, CACNA1A, CACNA1E, CADM3, CALHM4, CAPN2, CAPS2, CBY2, CCDC175, CCDC85A, CCSER1, CDC7, CDH20, CDH7, CDK19, CDV3, CDYL, CERT1, CFC1, CFH, CFHR3, CHMP4A, CHN2, CIAO2A, CLNK, CLVS2, CNBD1, CNGB3, CNKSR2, CNTFR, CNTN1, CNTNAP5, COL11A2, COL3A1, COL4A5, COL6A2, COL7A1, COL9A1, COL9A2, COL9A3, COMMD8, COPB1, COPZ1, CPD, CPEB1, CPNE6, CPS1, CPZ, CRLF2, CSF3R, CTNND2, CUBN, CX3CR1, CYBA, CYFIP1, CYP11B1, CYP3A4, CYTIP, DACH2, DARS2, DAZL, DCAF8L1, DCN, DCT, DDI1, DDX60, DES, DGKB, DGKK, DGKZ, DHX35, DISP3, DLD, DLGAP1, DLGAP2, DLX3, DNAH10, DNAH7, DNAH8, DNAI3, DNAJC1, DNMT3A, DNPEP, DOCK1, DOCK2, DPEP1, DPP10, DPP3, DPY19L1, DRAM1, DRD5, DSEL, DTNA, DUSP5, DYNC2H1, DYNLT4, DYRK1A, ECRG4, EDC4, EFR3B, EGFLAM, EGR4, EIF1B, ELMO1, ELP1, ENGASE, EPB41L2, EPX, ESRRG, EVC, EVPL, EXOC6, EYA1, F13B, F2R, FAM135B, FAM171A1, FAM209B, FAM237A, FAR2, FBXL7, FCER1A, FCHO1, FGF11, FLG2, FLNC, FMN2, FMNL1, FOLR3, FRAS1, FREM1, FREM3, FRG2C, FRMD4A, FRRS1, FSHB, FYCO1, GAB1, GABARAPL2, GABRB2, GABRG3, GALNTL6, GAREM2, GBF1, GBGT1, GCG, GFRA3, GORAB, GPA33, GPR151, GPR171, GPX5, GRIA1, GRID1, GRIK4, GSG1L, GSK3A, GSKIP, GSTO2, HAMP, HARS2, HBE1, HDGFL3, HEATR4, HELQ, HEPACAM2, HLA-DOB, HMCN1, HSD17B14, HSD3B1, HSD3B2, HSPBP1, HTR2C, HYDIN, IGF2BP1, IGF2BP3, IGF2R, IGSF22, IKZF4, IL21, IRX3, ISM2, ISOC2, ITGA8, ITGAM, ITGAX, ITIH2, ITK, ITM2A, ITPRID1, IYD, JAG2, KANK4, KCNA5, KCNA6, KCNC4, KCNG1, KCNK12, KCNMA1, KCNMB2, KCTD8, KDM4B, KEL, KHNYN, KIF1A, KIR3DL3, KLF17, KLKB1, KMT2D, KRAS, KRTAP5-4, LAMA2, LAMB1, LARGE1, LCE2A, LCMT1, LEFTY2, LGR4, LGR6, LILRB1, LILRB2, LIMA1, LINGO1, LIPI, LMF1, LMNTD1, LNPEP, LOXHD1, LPA, LRIT2, LRRC53, LY96, LYST, LZTS1, MAGEB6, MAGED1, MANEA, MAPK4, MATN3, MED13L, MED6, MEGF10, MEGF6, MGAT5, MIB1, MLYCD, MMP26, MMS22L, MNDA, MPPED2, MROH2A, MS4A5, MSLN, MSRA, MSX1, MT-ND1, MT-ND4, MTX2, MUC16, MUC19, MYBPC2, MYH8, MYO18B, MYOCD, MYOM2, NALCN, NBPF11, NCAM1, NCK2, NCKAP5, NEK2, NHLH1, NIPA1, NKAIN3, NLRP5, NLRP6, NOL4, NOLC1, NOS2, NQO2, NRAP, NSD3, NT5DC4, NTMT2, NTRK1, NUDCD1, NUP160, NXT1, OBSCN, OLAH, OLFM3, OPCML, OR13C3, OR2D2, OR2D3, OR2L2, OR2L8, OR2M3, OR4C46, OR4D9, OR4K15, OR51E1, OR51T1, OR52I1, OR5AR1, OR6C4, OR6K3, OSBPL7, OTOG, OVCH1, P2RX4, PADI4, PALD1, PCDH11X, PCDH15, PCDHB10, PCSK9, PDE11A, PENK, PFKP, PGAP6, PGC, PGLYRP2, PGM3, PHLDB3, PIK3AP1, PIK3C2G, PIP4K2C, PIP4P2, PKD2L1, PKHD1, PKN2, PKNOX2, PLCB1, PLEKHA1, PLOD2, PLXNA2, PLXNA3, PNLIP, PNMA6E, POTEC, POU2F1, PPCDC, PPFIBP2, PPM1K, PPP1R1A, PRDM1, PRKCB, PRRC2B, PRSS1, PRSS23, PRSS38, PSD3, PSMD14, PTDSS2, PTPRB, PTPRM, PUM1, PXDN, RAB3GAP2, RAD1, RALGAPA1, RALYL, RANBP2, RASGRF2, RBM10, RBP3, RCVRN, RD3, RELN, RFPL4AL1, RHBG, RIF1, RIMS2, RIOK2, RIPOR2, RLF, ROS1, RPS15, RPS29, RPS6KC1, RPUSD3, RTBDN, RTF2, RTL1, RTL3, RYR1, RYR2, SAC3D1, SAMSN1, SAPCD1, SBF2, SCN2A, SDHA, SELENOK, SERPINB10, SERPINB8, SERPINE2, SF3B4, SFXN5, SH2D4B, SH2D5, SHANK1, SIGLEC12, SIGLEC15, SIRT6, SLC16A7, SLC17A6, SLC22A24, SLC26A2, SLC26A7, SLC2A10, SLC35E2B, SLC35F1, SLC39A12, SLC6A1, SLCO6A1, SLF2, SLIT3, SMC1A, SMO, SMYD3, SNAI2, SNAP91, SND1, SNRNP200, SNRNP35, SNRNP48, SNX13, SOAT2, SORBS1, SP4, SPATA20, SPATA31D1, SPATA31E1, SPATA4, SPOCK1, SPTA1, ST3GAL2, ST8SIA2, ST8SIA6, STAB1, STAB2, SULF1, SV2C, SYN2, SYNE3, SYT9, TACSTD2, TAFA5, TAOK1, TBPL2, TBX18, TCL1B, TENM2, TEX13C, TFAP2A, TGM5, THSD7B, TIMM17B, TLN2, TMC2, TMC5, TMEM244, TMEM252, TMEM50A, TMPRSS11B, TMTC1, TNFRSF13B, TNK1, TPO, TPTE, TRAPPC1, TRAPPC3L, TRDMT1, TRIM29, TRIM67, TRO, TRPV5, TRPV6, TRRAP, TSHZ3, TSNAX, TSPYL5, TTC29, TTLL12, TTN, TTPA, TUBB8B, UBA6, UBE3A, UBP1, UGGT2, UNC45B, UNC5D, USP15, USP17L2, USP29, USP31, USP32, USP37, VIT, VPS13C, VPS51, VTA1, VWA8, VWDE, WDR12, WDR46, WDR49, WDR70, WHRN, WIPF1, WNT3A, XIRP2, XKR5, YBX1, ZCCHC4, ZFHX3, ZFHX4, ZFR2, ZFYVE28, ZMYND8, ZNF208, ZNF253, ZNF318, ZNF519, ZNF529, ZNF550, ZNF723, ZNF804A, ZNF879, ZRANB2

Column: mmc3.xlsx-BrM109-Hugo_Symbol
Genes (1244): A1BG, A2M, A2ML1, AAGAB, ABCA1, ABCA13, ABCA2, ABCA7, ABCB1, ABCB4, ABCC9, ABCD2, ABCD4, ABHD12, ABHD3, ABLIM1, ACACB, ACADM, ACKR4, ACOT12, ACOX3, ACOXL, ACP1, ACP6, ACSBG1, ACSM2B, ACTC1, ACTG2, ACTL8, ACTN2, ADAM19, ADAM7, ADAMTS10, ADAMTS20, ADAMTS6, ADAMTS7, ADAMTSL2, ADAMTSL3, ADAP1, ADCY1, ADCY8, ADGRB3, ADGRF1, ADGRG4, ADGRG5, AFAP1, AFDN, AFF2, AFM, AGAP2, AGO3, AGPAT5, AHCYL1, AHNAK2, AIM2, AJAP1, AKAP19, ALDH1A1, ALDH1L1, ALLC, ALMS1, ALS2CL, ALX1, AMER1, ANK1, ANKK1, ANKMY1, ANKRD13B, ANKRD30A, ANKRD33B, ANKRD7, ANKRD9, ANO1, ANO3, ANO6, ANXA13, AOPEP, AP1AR, AP1M1, APBA2, APC2, APOB, APP, APPBP2, ARAP1, ARHGAP27, ARHGAP42, ARHGEF10L, ARL8B, ARPC1B, ARPP21, ARSA, ARSB, ARX, ASB10, ASH2L, ASMT, ASMTL, ATF3, ATG2A, ATG4A, ATG7, ATP12A, ATP1A3, ATP1A4, ATP2A3, ATP2C2, ATRN, AURKC, B3GLCT, BABAM2, BAIAP2, BBS5, BCL11B, BCLAF1P2, BEND4, BICD1, BIRC6, BLMH, BLTP1, BMP6, BPI, BPIFB2, BPIFB3, BPIFB4, BPTF, BRD9, BRINP3, BSN, BSND, BST2, BTBD10, C10orf67, C16orf82, C2CD3, C6orf118, C7, CACNA1B, CACNA1E, CACNA1I, CACNA1S, CADPS, CAGE1, CALML6, CAMK2B, CAPN11, CAPRIN2, CARD11, CARS1, CASQ1, CBLL1, CCDC106, CCDC112, CCDC141, CCDC27, CCDC33, CCDC97, CCL15, CCL20, CCZ1, CD163, CD300A, CD300H, CD300LB, CD5L, CD69, CDC14C, CDC73, CDH10, CDH11, CDH18, CDH26, CDH4, CDH9, CDKAL1, CELF4, CENPA, CEP170, CEP250, CEP44, CEP72, CERS4, CFAP119, CFAP161, CFAP43, CFAP47, CFAP54, CFAP61, CFAP69, CFHR4, CHD3, CHD4, CLCA2, CLCN1, CLCN7, CLDND1, CLEC14A, CLEC4M, CLOCK, CLSTN2, CMC1, CMYA5, CNGA2, CNKSR1, CNNM1, CNOT12, CNTN5, CNTNAP5, COL11A1, COL14A1, COL15A1, COL16A1, COL18A1, COL19A1, COL28A1, COL3A1, COL4A1, COL4A5, COL5A2, COL6A1, COL6A3, COL9A1, COL9A2, COLEC11, COPG1, COPS3, COQ10A, CPA4, CPE, CPEB1, CPNE1, CPNE4, CPS1, CRACD, CRACR2A, CREB5, CREBBP, CRHR1, CRIP2, CRTC2, CSMD1, CSMD2, CSMD3, CSN2, CT45A10, CTDSPL2, CTH, CTRC, CTSD, CYFIP1, CYLC2, CYP2A7, CYTH2, CYTH4, DAPK1, DBT, DCAF4L1, DCC, DCDC1, DCHS1, DCHS2, DCX, DDR1, DDX18, DDX60, DDX60L, DEFA6, DEFB115, DENND5B, DGKH, DGKK, DHRS9, DHX38, DIP2C, DISC1, DKKL1, DLG5, DLGAP2, DLK1, DLL3, DMRTB1, DMTF1, DMXL1, DMXL2, DNAAF11, DNAH10, DNAH11, DNAH3, DNAH5, DNAH8, DNAH9, DNAI4, DNAJC10, DNAJC13, DNAJC18, DOCK10, DOCK4, DOP1B, DPEP2, DPP10, DPP4, DPP6, DPYD, DPYS, DPYSL5, DRAM1, DSCAML1, DSE, DSEL, DSG1, DSG3, DST, DTNA, DUSP22, DYNC2H1, DYNC2LI1, DYRK1B, DYTN, DZANK1, EARS2, ECHS1, EDA2R, EDNRA, EFHC2, EFHD2, EFTUD2, EGFLAM, EIF3B, ELP1, EML3, ENTHD1, EP300, EPDR1, EPHA10, EPHA2, EPHA3, EPHA5, EPHB1, EPPIN, ESRRG, EXOC1, EXOC2, EXPH5, EYS, FABP12, FADS3, FAF1, FAM120C, FAM135B, FAM171A1, FAM234A, FAM76B, FARS2, FASLG, FASN, FAT4, FBN3, FBP2, FBXL19, FBXL3, FBXO31, FBXO42, FCHO1, FCHSD2, FCRL3, FCRL5, FCSK, FGD5, FGF16, FGF5, FGR, FHIP2B, FIRRM, FKBP8, FKTN, FLG, FLRT2, FLYWCH1, FMOD, FNDC3B, FNDC7, FOXB2, FOXP2, FREM3, FRRS1, FSCN1, FSHR, FSIP2, FUBP3, FXYD6-FXYD2, FZD2, GABBR1, GABPA, GABRA5, GABRB3, GABRG2, GAD2, GALNT8, GANC, GBE1, GDA, GFRA2, GGN, GIMAP6, GIMAP7, GINS1, GINS3, GLE1, GLI2, GLIPR1L2, GLRA1, GMFG, GNAS, GNAT3, GOLGA8M, GOLGA8S, GOLM2, GPALPP1, GPAT4, GPATCH11, GPC2, GPR137B, GPR45, GPR63, GPR85, GPRASP2, GPT2, GRB7, GRIK1, GRIK4, GRIN1, GRM7, GSG1L, GTF3C1, GTPBP4, GUCA1B, GUK1, GXYLT1, GYS2, H2BC26, H4C5, HAND1, HARS1, HAS2, HCN1, HCRTR2, HCST, HDAC4, HDAC9, HECTD4, HECW1, HELLS, HEPHL1, HEYL, HFM1, HIF3A, HIVEP3, HLA-DRB1, HLA-DRB5, HLCS, HMCN1, HMCN2, HNRNPA2B1, HOMER2, HORMAD2, HOXA1, HOXC4, HSPA12A, HSPA8, HTT, IER2, IGFBPL1, IGFN1, IGSF1, IGSF22, IGSF9B, IKZF1, IL10RB, IL16, IL2, IL32, IL3RA, ILF3, ING1, INO80D, INPPL1, INS-IGF2, INSYN2B, INTS1, INTS9, INTU, IPO9, IQGAP2, IRX4, IRX5, ISOC1, ITGA2, ITGB3, ITIH2, ITIH3, ITPR3, ITSN2, IVD, JADE2, JAG2, KALRN, KANSL3, KATNAL2, KCNAB2, KCNC2, KCNH8, KCNIP4, KCNJ13, KCNK17, KCNK3, KCNQ2, KCNQ4, KCP, KCTD3, KCTD7, KDM4B, KIAA1210, KIAA1328, KIF15, KIF16B, KIF17, KIF26A, KIF7, KIR2DL1, KIR2DS4, KIR3DL3, KLHL31, KLK2, KLK7, KMT2B, KMT2D, KNL1, KPNA6, KRABD3, KRAS, KRT15, KRT20, KRTAP11-1, KRTAP9-2, LAMB4, LAMC3, LAPTM4B, LARGE1, LCORL, LDAF1, LDAH, LDHC, LDHD, LDLRAP1, LEMD2, LEMD3, LGALS16, LGR5, LGSN, LILRB2, LIMCH1, LIMS2, LIN28B, LINGO1, LMAN1L, LMNTD1, LMTK2, LMTK3, LMX1A, LOXHD1, LPA, LRBA, LRP1B, LRP2, LRP5, LRPPRC, LRRC66, LRRC7, LRRIQ3, LRRTM4, LTBP1, LUC7L3, LUZP2, LYAR, LYLDT1, LYPD8, LYST, MACROD2, MAGEL2, MAGI2, MAP1A, MAP2K3, MCHR2, MCPH1, MCTP2, MED28, MEIOC, MEIS1, MFAP2, MFSD6, MGA, MGAT5B, MINAR1, MKNK1, MKNK2, MLLT3, MMEL1, MMP26, MOCOS, MORC1, MORC2, MPEG1, MPHOSPH9, MPND, MPP4, MRGPRF, MROH2B, MROH5, MROH7, MROH8, MRPL1, MRPL11, MRPL32, MRS2, MRTFB, MS4A10, MSH4, MSR1, MT-ND1, MT-ND3, MT-ND4, MTHFD1, MTMR8, MTNR1B, MTUS2, MTX2, MUC12, MUC16, MUC19, MUC22, MUC5AC, MUC5B, MYBL1, MYCN, MYH1, MYH11, MYH13, MYH7, MYO15A, MYO18B, MYO1E, MYO1H, MYO3A, MYO5A, MYOCD, MYT1L, NARS2, NBEA, NBEAL2, NBN, NBPF12, NBPF14, NCAM1, NCAM2, NCKAP5, NCR1, NDST3, NEB, NELL1, NF1, NFATC1, NFATC4, NFYC, NGB, NIBAN3, NID2, NIN, NLGN4X, NLRP13, NLRP2, NLRP5, NLRP9, NMD3, NOB1, NOL11, NOTCH2, NOTCH4, NOTO, NPAS3, NPHP4, NPTX2, NPY1R, NR1H2, NR1H4, NRAP, NRG3, NRG4, NRXN1, NRXN3, NSD3, NUDT19, NUP210, NUSAP1, OBSCN, OCA2, OCSTAMP, OLFML1, OPRL1, OR10Q1, OR10V1, OR10W1, OR12D2, OR13C8, OR13C9, OR13H1, OR1S1, OR2A14, OR2A2, OR2M7, OR2T1, OR2T2, OR2T6, OR2Z1, OR4A15, OR4A16, OR4B1, OR4C11, OR4C46, OR4D9, OR4K1, OR4K14, OR4N2, OR51D1, OR51F1, OR52B4, OR5AN1, OR5T1, OR6Y1, OR7G1, OR8U1, OR9Q1, ORC1, ORM2, OSBPL6, OSBPL7, OSCAR, OTOG, OTOGL, OTOP3, OTP, OTUD7A, OTX1, OVCH1, P2RX2, PADI6, PAIP1, PALD1, PALM2AKAP2, PAM, PAOX, PASD1, PAX3, PAX6, PCDH10, PCDH15, PCDH7, PCDHA8, PCDHB13, PCDHB14, PCDHGA4, PCLO, PCNX1, PCSK2, PCSK4, PCSK5, PDCD6, PDE3A, PDE5A, PDLIM4, PDXDC1, PDZRN3, PFDN2, PGS1, PHC2, PHF21B, PHLDB1, PHOSPHO1, PHYHIP, PIAS3, PIEZO1, PIK3C2B, PISD, PITPNM2, PIWIL4, PKD1, PKD1L2, PKHD1L1, PKLR, PKP4, PLB1, PLCB2, PLCB4, PLCL2, PLCXD3, PLD4, PLEKHD1, PLEKHG3, PLEKHO2, PLIN2, PLK3, PLOD2, PLTP, PLXNA4, PMFBP1, PNLIPRP1, PNLIPRP3, POGZ, POLE3, POLR2F, POM121L12, POTEB3, POTEC, POTEG, PPFIBP2, PPM1E, PPP1CC, PPP1R16B, PPP1R3A, PPP1R7, PPP2R5E, PPP6R1, PRAMEF15, PRB4, PRDM15, PRDM5, PRKCE, PRKCG, PRKDC, PROKR1, PROS1, PRSS1, PRSS23, PRSS33, PSCA, PSG4, PSG8, PSG9, PSMC1, PTCD3, PTDSS2, PTGER3, PTPN13, PTPN14, PTPRB, PTPRD, PTPRG, PTPRQ, PURG, PUS10, PVALB, PXDNL, PYHIN1, PYROXD2, QSOX2, RAB12, RAB30, RAD54L2, RAG1, RALGPS2, RAN, RANBP3, RANBP9, RAP1GAP2, RASAL1, RASGRP3, RASIP1, RASSF2, RAVER1, RBM10, RBM43, RBPMS, RDM1, REEP6, REG3G, RESF1, REXO4, RFC1, RFX6, RGL1, RGS6, RHCG, RHOT1, RHPN1, RIMKLA, RIMS2, RIN3, RIPOR2, RMDN2, RNF126, RNF150, RNF213, ROBO2, RPH3A, RPL35, RPL36, RPL3L, RPSA, RPTOR, RRAGD, RRP12, RTL1, RTTN, RWDD2B, RYR1, RYR2, RYR3, S100B, SACK1A, SALL1, SAMD11, SAMM50, SAMSN1, SARDH, SATB2, SATL1, SBDS, SBF1, SCAF11, SCIN, SCN10A, SCN2A, SCN3A, SCN8A, SCNN1G, SCUBE1, SDC2, SDHAF3, SDK1, SEC14L1, SEC16B, SEMA3A, SEMA3E, SEMA5A, SEMA5B, SEMA6B, SENP1, SENP7, SEPTIN5, SERPINA2, SERPINB13, SETBP1, SETD1A, SGCZ, SH3RF3, SHANK1, SHANK2, SHISA9, SHISAL2B, SHPK, SI, SIRPB1, SKA2, SLC12A1, SLC13A5, SLC18A2, SLC20A1, SLC22A16, SLC22A6, SLC22A9, SLC24A2, SLC25A41, SLC28A1, SLC35D4, SLC35H1, SLC38A7, SLC3A2, SLC4A3, SLC4A4, SLC5A11, SLC5A12, SLC6A7, SLC7A9, SLC9A4, SLCO1B3, SLCO4A1, SLCO5A1, SLF2, SLIT2, SLIT3, SMARCA4, SMARCC1, SMG1, SMIM17, SMIM24, SMOC1, SMURF2, SNAI2, SNF8, SNRNP200, SNRPA1, SNTG1, SNX8, SOHLH2, SORCS2, SORCS3, SOX11, SPAG11B, SPAG17, SPATA31A6, SPATC1L, SPEG, SPO11, SPTA1, SPTBN5, SRCAP, SREBF1, SRRM2, SRRM3, SRSF8, SSBP4, SSUH2, ST3GAL3, ST3GAL4, ST6GAL2, STAB1, STAG2, STARD4, STARD8, STAT1, STK10, STRIP2, STX1B, SUPT16H, SURF4, SUSD6, SV2C, SVEP1, SYCE1L, SYNDIG1, SYNE3, SYNPO2, SYT10, SYT8, TAF13, TANC1, TANC2, TAS2R16, TAS2R41, TBC1D14, TBC1D15, TBC1D22A, TBC1D26, TBC1D30, TBCA, TBX3, TBXAS1, TCEA3, TCF4, TCTN3, TDRD15, TDRD6, TECR, TECTA, TELO2, TENM1, TENM4, TENT4A, TET3, TEX13C, TEX13D, TEX14, TEX22, TEX47, TFAP2B, TFAP2C, TFIP11, THADA, THBS4, THSD4, THSD7B, TIAM1, TIAM2, TICAM1, TIMM17B, TLE2, TLL1, TLN1, TLR4, TMC3, TMED3, TMEM131, TMEM131L, TMEM132B, TMEM132D, TMEM150A, TMEM255A, TMEM273, TMEM53, TMEM62, TMEM87A, TMTC1, TNFRSF11A, TNN, TNNT1, TNR, TNS1, TOGARAM1, TOPBP1, TP53, TP73, TPCN1, TPTE, TRAF7, TRAPPC8, TRARG1, TREH, TRIM10, TRIM31, TRIM33, TRIM48, TRIM49B, TRIM5, TRIM63, TRIM9, TRIML1, TRIML2, TRIO, TRMT10B, TRPA1, TRPC4AP, TRPM2, TRPM5, TRPM6, TRRAP, TSGA13, TSNARE1, TSPAN18, TSPAN32, TSPEAR, TSPOAP1, TSPYL2, TTC21A, TTC21B, TTC27, TTLL10, TTN, TTR, TUBA3C, TVP23B, TWIST2, TXLNB, TXN2, TXNDC12, UBA2, UBE2Q2, UBR2, UBR3, UGGT1, UGT2A3, UGT3A2, UMOD, UNC13A, UNC5CL, UNC79, UNC80, UPF1, UPF3B, UPK1A, URB1, USH2A, USP27X, USP31, USP34, USP46, USP51, UTS2B, VARS2, VEGFC, VN1R5, VPS28, VPS33A, VSX2, VWA3A, VWDE, VWF, WBP11, WDFY3, WDHD1, WFDC8, WNT9B, WSCD2, XIRP1, XKR4, XPNPEP2, XPOT, YBX3, YIF1B, ZAP70, ZBTB11, ZBTB49, ZFAT, ZFHX4, ZIC2, ZIM3, ZMAT3, ZNF10, ZNF138, ZNF160, ZNF169, ZNF189, ZNF207, ZNF208, ZNF219, ZNF225, ZNF25, ZNF257, ZNF331, ZNF383, ZNF397, ZNF417, ZNF418, ZNF420, ZNF492, ZNF519, ZNF521, ZNF536, ZNF541, ZNF546, ZNF583, ZNF641, ZNF678, ZNF69, ZNF718, ZNF723, ZNF772, ZNF773, ZNF783, ZNF786, ZNF804A, ZNF831, ZNF875, ZNF99, ZSCAN5A, ZW10

Column: mmc3.xlsx-BrM110-Hugo_Symbol
Genes (748): ABCA13, ABCC8, ABCC9, ABL2, ACCSL, ACKR1, ACSBG1, ACSL3, ACTN3, ADAM20, ADAM22, ADAMTS10, ADAMTS2, ADAMTSL1, ADAMTSL3, ADCY2, ADCY5, ADCY7, ADGRD2, ADGRG5, ADGRG6, ADGRL2, ADRA1D, AFF1, AFM, AGBL3, AGMO, AHNAK2, AKAP17A, AKT2, ALDH6A1, ANK2, ANKRD30A, ANKRD36C, ANO4, ANO9, ANPEP, ANXA9, APBB1IP, APOB, ARHGAP32, ARHGAP42, ARHGEF1, ARL15, ARL5C, ARLN, ARMC3, ARMCX4, ASAP1, ASPM, ASTN1, ATAD3B, ATP6V1C1, ATRNL1, ATXN2L, BAZ2B, BCL2A1, BCR, BICD1, BMP4, BRCA1, BRD1, C10orf53, C11orf71, C1QTNF3, C3, C4orf54, C6, CA7, CACNA1B, CACNA1C, CACNA1H, CACNA2D4, CACNG8, CADM3, CARMIL3, CCBE1, CCDC69, CCDC80, CCKAR, CCNC, CCSER1, CD4, CD84, CDH16, CDH20, CDH3, CDH9, CDK11B, CDK13, CDKL3, CECR2, CEMIP, CENATAC, CENPC, CENPX, CEP120, CEP290, CEP95, CETN1, CFAP299, CFAP54, CFAP61, CFH, CFHR1, CHD3, CHD6, CHEK2, CHRNA3, CHRNG, CHST13, CILK1, CISD1, CLCNKB, CLDN7, CLIP3, CLPB, CLSPN, CLSTN3, CLU, CNDP1, CNTN5, CNTNAP2, CNTNAP4, COG4, COL15A1, COL22A1, COL25A1, COL6A2, COL6A6, COL9A1, COLEC11, COLEC12, COTL1, CPLANE1, CPSF6, CRACDL, CREM, CRY1, CRYZ, CSMD2, CSMD3, CTC1, CUL5, CXorf65, CYP19A1, CYP2A7, CYP2C19, CYP4V2, CYP7B1, DAAM2, DACH2, DCP1B, DEFB106B, DENND1C, DERA, DGKG, DHRSX, DHX37, DHX38, DHX9, DISP2, DLG2, DNAH5, DNAJC11, DNER, DNMT1, DOCK2, DOCK4, DOCK5, DOCK9, DPCD, DPP10, DPP6, DPP9, DSCAM, DSCAML1, DSG4, DSPP, DST, DVL1, DVL3, DYM, DYNC2I1, DYNLT2B, DYSF, DZANK1, ECI1, EEF2K, EFCAB11, EGFR, EIF1AD, EIF3A, EIF4G3, ELANE, ELP2, ELP4, EMID1, ENPEP, EPG5, EPHA8, EPHB4, EPOR, EPYC, ERCC4, ERI3, ERICH3, ESRRB, F11, FAM131B, FAM135B, FAM47A, FAM78B, FAP, FAR2, FAT4, FBXL16, FBXL8, FBXO15, FBXO24, FBXO38, FCGR2C, FCN2, FEZ1, FGF10, FHOD1, FIGNL1, FIGNL2, FLT4, FMN1, FMN2, FNBP4, FNDC3A, FOXN3, FOXR1, FOXS1, FREM2, FRG2C, FSCN3, FUCA1, GAB4, GABPB2, GABRB3, GAD2, GALNT13, GALNT14, GAN, GAS7, GATA4, GCH1, GCSAML, GDAP1, GDF10, GEMIN5, GIMAP2, GLB1L2, GLI3, GLYATL1, GOLGA6L2, GOLGA8S, GPATCH2, GPC2, GPR148, GPX4, GREM2, GRIA4, GRID1, GRK7, GRM5, GRM8, GSTA3, GTF3C5, GYPA, GZMH, H2AZ2, H4C1, HCST, HDAC10, HDAC9, HERC2, HGF, HGS, HIC2, HIP1R, HK1, HLX, HMCN2, HNRNPUL1, HRH3, HS3ST6, HSD17B4, HSPG2, HTR2C, IFNA2, IFNA7, IFT88, IGDCC4, IGF1, IGLL5, IGSF10, IGSF11, IGSF5, IL15RA, IL20RB, IL5RA, IL6ST, IL9, IL9R, INPP4A, INPP4B, INPP5K, INSC, INSRR, INTS1, IQGAP2, IRF4, ISY1, ITGAL, ITGAX, ITIH4, ITPRID1, JMJD1C, KALRN, KATNIP, KBTBD8, KCNIP4, KCNJ6, KCNQ2, KCNS1, KCNT2, KCTD8, KDSR, KIF13B, KIF3A, KIR2DL1, KIRREL2, KLF18, KLHL4, KRABD5, KRAS, KRTAP5-10, LAMA5, LAMB4, LCE1A, LCORL, LEPR, LGALS8, LGR6, LHX5, LIG1, LOX, LPA, LPO, LRP1B, LRRC7, LRRCC1, LRRTM3, LRTM3, LTBP4, LUC7L2, M1AP, MAGI2, MAN2B2, MAP1A, MAP3K15, MAP3K6, MB21D2, MBNL2, MCM10, MCM7, MDGA1, MED13L, MED26, MEIS1, MGAT3, MGAT4D, MINDY3, MIOX, MISP, MKRN3, MMEL1, MMP12, MRC1, MRNIP, MROH2B, MS4A12, MS4A8, MT-ND1, MT-ND5, MTA1, MTCL1, MTMR11, MUC12, MUC19, MUC2, MUC3A, MUC4, MUC5AC, MUC5B, MYH6, MYL1, MYLK3, MYO16, MYO1F, MYO7A, MYOM3, MYT1, NAALADL2, NALCN, NANOG, NAV3, NAXE, NBPF10, NBPF6, NCAM2, NCAPG2, NCMAP, NELL1, NEUROD6, NGDN, NID2, NKAIN4, NKPD1, NLRC5, NLRP5, NOL8, NOP2, NOSTRIN, NOTCH4, NOVA2, NPHS1, NPHS2, NPTX2, NR1H4, NRIP3, NRXN1, NSUN2, NTN5, NTNG2, NTRK3, NUDT4, NWD1, OCA2, OGDHL, OPA3, OR10A5, OR10AG1, OR10K1, OR14A16, OR1E2, OR2A25, OR2AJ1, OR2T34, OR4C3, OR4E1, OR4M1, OR52E4, OR52E6, OR52E8, OR5A2, OR5B17, OR5P3, OR6K3, OR8H1, OR8H3, OR8I2, ORM2, P2RY10, P2RY11, P3H3, PAPOLA, PAPPA2, PARVB, PAX3, PBRM1, PBX1, PCBP3, PCDH11X, PCDH15, PCDHB1, PCDHB5, PCDHGA1, PCSK5, PDE2A, PDE4C, PDGFRA, PDXDC1, PDZK1IP1, PDZRN4, PEAK1, PEG3, PELI2, PFN2, PGAP1, PHKB, PIK3C2G, PIK3R5, PKHD1, PLA2G4A, PLAAT4, PLEKHA8, PLEKHG3, PLEKHG4, PLEKHH1, PLOD3, PLXNA4, PNPLA6, PNPT1, POLDIP2, POTEC, PRAMEF10, PRAMEF12, PRAMEF18, PREPL, PRG4, PRIM2, PRL, PRLR, PRODH2, PSMA6, PSMC5, PSMD4, PSMD7, PTBP3, PTCHD3, PTGER3, PTPN4, PTPRB, PTPRO, PUS7, PXDN, R3HDML, RAB4B, RABEP2, RAD1, RASA4, RASSF4, RBBP8NL, RBP3, RC3H1, REEP2, RELN, RESF1, RFX8, RHBDL1, RIMOC1, RIPOR2, RLIM, RNF212, RNF216, RNFT2, ROBO2, ROS1, RPL7, RPRD1A, RPS4Y1, RPS6KA1, RRAGB, RRAS2, RSF1, RYR1, RYR2, RYR3, S100Z, SAA4, SALL1, SBF2, SBNO2, SCAMP1, SCIN, SCN1A, SCN1B, SDR16C5, SEC16A, SEC24B, SELENOT, SEMA5B, SETD2, SFTPA2, SGIP1, SH2D7, SHANK2, SHISA9, SHISAL1, SHMT2, SIGLEC1, SIGLEC11, SIGLEC12, SIGLEC7, SIK2, SIRT2, SLC12A3, SLC12A6, SLC13A1, SLC16A1, SLC18A2, SLC30A10, SLC34A1, SLC35D1, SLC36A4, SLC38A8, SLC39A12, SLC4A5, SLC5A12, SLC5A9, SLC6A19, SLC6A2, SLCO5A1, SLITRK4, SMARCC1, SMYD1, SNAP91, SNX14, SORCS3, SPAG6, SPEG, SPRR2D, SRD5A2, SSR2, STAB2, STAG3, STARD9, STIP1, STK32A, STK36, STMN4, STPG2, STRAP, SUGCT, SULT4A1, SYNE1, SYTL5, TACR1, TAF4, TAF6, TAGLN2, TARM1, TBC1D22A, TBC1D32, TBC1D5, TBX6, TDRD12, TDRD3, TDRD5, TEAD2, TECPR1, TECRL, TEKTL1, TENM2, TFAP2D, TGIF2LX, TGM5, THOC6, TLCD2, TLL1, TLR4, TM4SF18, TMC2, TMEM108, TMEM132A, TMEM161B, TMEM192, TMPRSS15, TNFRSF13B, TNFRSF13C, TNNI3K, TP53, TPTE, TRA2A, TRAPPC9, TRIB2, TRIM49C, TRPC3, TRPM3, TRPV6, TSBP1, TSC1, TSHZ2, TSPAN2, TSPY10, TTC21B, TTN, TUBA3C, TUBGCP2, TUBGCP5, TXNRD1, TXNRD2, TYW1, UAP1, UBXN1, UCN3, UCP3, UGT3A1, UMOD, UNC45A, UNC45B, UNC93A, URB1, URI1, USF3, USH2A, USP17L7, USP24, USP5, USP6, VAX2, VCPIP1, VIP, VPS11, VPS13D, VSTM2A, VWA5B1, WASF3, WASHC2C, WDFY4, WDR59, WDR75, WDR77, WWP2, XPO6, YAF2, ZC3H7B, ZGLP1, ZGPAT, ZIM2, ZMYND8, ZNF100, ZNF208, ZNF33B, ZNF417, ZNF441, ZNF468, ZNF479, ZNF544, ZNF547, ZNF573, ZNF578, ZNF618, ZNF638, ZNF677, ZNF723, ZNF724, ZNF727, ZNF766, ZNF784, ZNF827, ZNRF3, ZZEF1

Column: mmc3.xlsx-BrM112-Hugo_Symbol
Genes (165): ACIN1, ACSS3, ADAMTS13, ADAMTSL3, ALPK1, ANKFN1, ARHGAP33, ARHGEF10L, ARPP21, ASXL3, ATAD3B, ATP2B4, ATP9B, ATXN2L, BAIAP2L2, BLOC1S4, BRCA1, BTNL9, C17orf58, CABLES2, CARD10, CDH9, CELSR2, CHD8, CHID1, CKAP4, CLDND2, COL12A1, COL16A1, COL20A1, COL24A1, COL25A1, COL2A1, COL6A3, CSK, DAG1, DEPDC5, DHX38, DMRT2, DNAH3, DNAJA3, DUS2, DUSP22, DUSP6, EFCAB5, EIF4A2, EP400, EPS8L1, ESYT3, ETAA1, FNIP1, GALNT9, GFRA2, GJA3, GLE1, GPR148, HHAT, HIGD1B, HNRNPDL, IL7R, INTS4, IQSEC2, IRF9, ITGA7, KCNA5, KCND3, KCNG2, KCNH6, KCNQ2, KIAA0513, KIR2DL1, KIR3DL1, KLF3, KLHL12, KLKB1, LAMA2, LHX1, LY6G5B, LY75, MAP2, MDGA1, MDN1, MED1, MIER2, MOB1B, MRAP2, MRPL36, MT-CO1, MTFR1L, MTHFR, MUC16, MUC5B, MYF6, MYO5A, MYO6, N4BP2, NCAPG2, NKX2-1, NOM1, OR2M3, OTOP3, P2RX4, PAH, PCDH9, PIK3C3, PLPPR2, POLA1, PPFIBP1, PRSS35, PTPRF, PTPRG, PXDNL, RALYL, RASL10B, RASSF4, RBL1, RBM10, RBM24, REV3L, RGN, RGS14, RIMS2, RNF213, RP1L1, RPS23, RSPO2, SHKBP1, SIGLEC1, SLC35G4, SLC37A1, SLFN13, SP140, SPATA32, SPATA33, SPOPL, SPPL2A, SPTA1, SPTBN2, SRCAP, SSUH2, STAC2, STAT2, TAF10, TBCE, TBX5, TGM6, THOC3, TICRR, TMEM248, TP53, TRERF1, TRIM35, TRPV2, TSPY10, TTN, TUBB1, VPS35, VSIG10L, WEE1, WTIP, ZBTB40, ZC3HAV1, ZNF225, ZNF677, ZNF804A

Column: mmc3.xlsx-BrM125-Hugo_Symbol
Genes (38): AGAP6, AIG1, ARHGAP33, BUD31, CD200R1, COL25A1, CYFIP1, DDX60L, FBXL20, FCGBP, FCGR2A, GYPE, HIBADH, HLA-B, HNRNPL, HSPBAP1, IFNA4, IRF4, KIF26B, KRTAP10-6, LBP, LIFR, MAP2K3, MAPK4, MC5R, MIA3, MZT2A, NEU1, NOTCH3, PDXDC1, PI4KA, SCGB1C1, SHQ1, SUSD2, TBCD, TRAF3IP2, TYSND1, ZNF827

Column: mmc3.xlsx-BrM134-Hugo_Symbol
Genes (35): ABCB5, AGAP4, ANKRD36, B3GAT3, BMS1, C4A, CCDC51, CES1, CSNK2A1, ELOB, FANCD2, HUWE1, KIR2DL3, KIR3DL3, KLC3, KRTAP10-9, KRTAP5-4, MT-ND1, MUC19, NBPF1, NBPF9, NEU4, OR8G5, PDPR, POTEG, PRSS2, RRN3, SELENBP1, SERINC2, SIRPB1, SLC22A5, SLC26A2, TEX11, UBB, WNT2

Column: mmc3.xlsx-BrM137-Hugo_Symbol
Genes (799): ABCA8, ABCB10, ABCB5, ABCG8, ABI3BP, ACHE, ACSM2A, ACSM2B, ACTN4, ACVR1C, ADCY1, ADCY2, ADGB, ADGRB3, ADGRG4, ADPRHL1, AFF3, AGO1, AGO2, AGTR1, AK8, ALDH3A1, ALG11, ALOX5AP, ALPP, AMBRA1, AMER3, AMIGO1, ANHX, ANK2, ANKHD1, ANKK1, ANKRD30BL, ANKRD36C, ANKRD63, ANKS1B, ANO3, APC, API5, APOBEC3F, ARFGEF3, ARHGAP21, ARHGAP23, ARHGAP26, ARHGAP6, ARHGEF11, ARHGEF26, ARID1A, ARPC5, ARRDC2, ARRDC3, ART1, ASAP3, ASCC3, ASPH, ASXL3, ATM, ATP10A, ATP10B, ATP13A4, ATP13A5, ATP4A, ATP5F1E, ATP6V0A4, ATP8B2, AURKC, BBS1, BBS12, BCAR1, BCAS1, BCLAF1P2, BCO2, BICC1, BLK, BLNK, BNIP1, BNIPL, BRCA1, BRCA2, BRINP3, BTBD17, BTG3, BTNL3, C12orf75, C14orf180, C18orf63, C19orf67, C20orf96, C2CD4A, C2orf80, C3, C4A, C4orf54, C6orf118, C8A, C8orf74, C9orf43, CACNA1C, CACNA1I, CACNB4, CACUL1, CADM3, CAMK2A, CCDC148, CCDC158, CCDC185, CCL15, CCL7, CCL8, CCN5, CCNG2, CD164, CD22, CD72, CDC42EP5, CDCA2, CDH16, CDH18, CDH2, CDH20, CDH24, CDH4, CDK17, CDKL5, CDKN2A, CECR2, CELF5, CEMIP2, CEP112, CEP128, CEP72, CFAP210, CFAP46, CFAP47, CFAP54, CFAP61, CFHR4, CFI, CHMP4C, CHRNA2, CHRNA6, CIMIP1, CLDN9, CLEC12A, CLEC17A, CLIC3, CMSS1, CNNM3, CNTLN, CNTNAP3, CNTNAP5, COBLL1, COG4, COL11A1, COL11A2, COL1A1, COL1A2, COL22A1, COL3A1, COL4A5, COL5A1, COL5A2, COL6A1, COL7A1, COLEC10, COLEC11, COPZ2, CPA6, CPAMD8, CPS1, CPVL, CRACR2A, CRLF1, CROT, CRY1, CSGALNACT1, CSMD1, CSNK1A1L, CSNK2A2, CST1, CTNNA1, CTNNA2, CTNNA3, CWH43, CXCL17, CYP11B1, CYP11B2, CYP2D6, CYP2R1, CYP39A1, CYP3A5, CYP4F2, CYP4F8, CYRIB, DCAF12L1, DCC, DCHS2, DCLK2, DDHD2, DDX25, DDX5, DEFB110, DENND4B, DENND5A, DGKB, DIDO1, DMBT1, DMP1, DNAAF3, DNAH3, DOC2A, DOCK1, DOCK2, DRC1, DRC7, DTD2, DTX1, DTX4, DUS1L, DVL3, DYNAP, DYNC1H1, EDDM3A, EFNA2, EIF3K, EIPR1, ELAVL4, ELOVL2, ENPP1, EP400, EPCAM, EPHA5, EPHA7, EPRS1, EPS8, EPS8L3, ERMARD, ERP27, ESD, ESRRG, EVPL, EYA1, EYS, F11, FA2H, FABP6, FABP7, FAM135B, FAM161B, FAM227B, FAM78B, FANCA, FANCB, FBN1, FBN2, FBN3, FBXL13, FCGR1A, FCRL5, FER1L6, FGF6, FLG, FLT4, FNIP1, FOXA1, FOXN2, FRG2C, FRMPD4, FRY, FSIP2, FTL, GABRA6, GABRP, GALNT2, GARIN6, GAST, GC, GCA, GCK, GDPD5, GEN1, GFM1, GH2, GIP, GIPC3, GJD2, GLCE, GLT8D2, GMEB2, GNB5, GNL3, GNPAT, GNPTAB, GOLGA3, GOLGA6L6, GOLGA8H, GOLGA8O, GON4L, GPIHBP1, GPR19, GREB1, GRHL1, GRIA1, GRID2, GRIK1, GRIN3B, GSN, GTPBP2, H2AC8, H2BC12, H3C10, H4C2, HAND2, HAO1, HCN1, HCN3, HDAC7, HGF, HHIP, HLA-C, HMCN1, HNRNPA3, HOXA1, HOXC10, HOXD13, HPSE2, HR, HS3ST2, HSPA9, HYAL4, IFITM1, IFNL4, IFT88, IGF2BP2, IGSF21, IHH, IKZF3, IL1R2, ILDR2, INPP4B, INPP5A, IQCN, IRAG2, ISCU, ITGA7, ITGAX, ITPR2, ITPRID1, IWS1, KANK1, KATNAL2, KCNA4, KCNC2, KCNH1, KCNMA1, KCNN1, KCNT1, KCNT2, KCNU1, KDELR1, KDM5B, KHK, KIAA1755, KIF26A, KIF26B, KIF2A, KISS1R, KLHDC2, KLHL1, KMT2C, KRT20, KRTAP10-9, KRTAP9-9, LBP, LCN15, LCP1, LCP2, LDHC, LGR4, LHX3, LIN52, LIPI, LNPK, LOXL1, LPXN, LRP1B, LRP2, LRRC3C, LRRC66, LRRC71, LSMEM1, LUZP2, LYG2, MACROH2A1, MAGEL2, MAMDC2, MAMDC4, MAMSTR, MAP3K14, MAP3K6, MAPK15, MARCHF10, MAST3, MBD3L5, MCEMP1, MDN1, MED12L, MED13L, MED24, MFSD1, MGRN1, MICAL2, MICAL3, MICALL2, MITF, MKLN1, MKS1, MPO, MPP7, MPPED1, MPPED2, MRC1, MRE11, MRGPRD, MRPL4, MS4A7, MSANTD2, MSH2, MSLN, MT-ND4, MTDH, MUC12, MUC19, MUC2, MUC3A, MUC4, MUC5B, MYBL2, MYBPC2, MYBPC3, MYCBP2, MYH9, MYL2, MYL4, MYLK3, MYO3B, MYO7B, MYOM2, MYT1L, NAALADL2, NALCN, NAPA, NAT14, NAV3, NBEA, NBPF1, NBPF9, NCAM1, NCR2, NELL1, NETO1, NFXL1, NGLY1, NID1, NIN, NLGN1, NOS2, NPAS3, NR1H4, NR5A1, NRP2, NSD3, NSUN3, NTAN1, NTM, NUTM2A, OCRL, ODAD2, ODR4, OPA1, OPN5, OR14A16, OR2AT4, OR2J2, OR2M2, OR2M3, OR4A16, OR4C13, OR4X2, OR52E5, OR56A1, OR5A1, OR7G1, OR8H1, OR9K2, ORAI1, OS9, OSBPL1A, OTOF, OTOGL, P2RX4, P2RX7, P3H2, PABPC5, PALM2AKAP2, PAPPA, PATZ1, PCCB, PCDH10, PCDH11X, PCDH17, PCDHB6, PCDHGA9, PCED1A, PCLO, PCM1, PCNX2, PCNX3, PCSK5, PCSK6, PDCL2, PDE1C, PDE2A, PDE3A, PDE4DIP, PDPK1, PDZD7, PEAR1, PEPD, PHF20L1, PHYHD1, PIAS1, PIK3AP1, PITPNC1, PKHD1L1, PLAAT1, PLCE1, PLCH1, PLEKHA4, PLEKHA5, PLEKHG1, PLK1, PLXDC1, PLXNA1, PLXNB3, PLXND1, POLG, POTEC, POTEI, POU3F3, PPFIA4, PPP1R3A, PPP3CC, PRAM1, PRKRA, PROS1, PRRC2C, PSMB3, PTDSS2, PTGES3L-AARSD1, PTPRC, PTPRE, PTPRJ, PTPRS, PTPRT, PUM2, PUS1, PXN, QRICH2, RAB3GAP2, RABGAP1L, RAET1G, RALGAPB, RANBP2, RANGAP1, RASAL2, RBM11, RBMS2, RECQL, RFX2, RFX4, RHAG, RHEB, RHPN2, RIMS1, RMDN1, RMDN2, RNASET2, RND1, RND3, RNF121, RNF144B, RNF2, RNF213, RPIA, RPL37, RPN1, RPS6KC1, RRP8, RSPO4, RUSF1, RYR1, RYR2, SAMHD1, SARDH, SBK1, SCN7A, SDC1, SDF4, SERPINA9, SFRP4, SGCD, SGSM1, SH3YL1, SHANK1, SHANK2, SI, SKAP1, SLC12A5, SLC17A6, SLC18A2, SLC22A4, SLC22A9, SLC25A22, SLC26A6, SLC27A2, SLC27A3, SLC27A5, SLC28A1, SLC35D1, SLC37A3, SLC43A2, SLC43A3, SLC44A1, SLC4A10, SLC4A4, SLC5A11, SLC5A6, SLC5A8, SLC5A9, SLC6A20, SLC6A5, SLC9A8, SLIT2, SLITRK4, SLITRK6, SMARCA4, SMYD3, SNRPN, SNX15, SORCS2, SORCS3, SOSTDC1, SP100, SP5, SPACA9, SPAG17, SPAG9, SPATA17, SPATA31C1, SPATS2L, SPECC1L, SPOPL, SPP2, SPRED3, SREBF1, SRGAP3, SRP68, ST8SIA5, STAB1, STAT5A, STAU1, STEAP3, STIP1, STK36, STXBP5L, SUDS3, SULF1, SULT1C2, SUPT20H, SUSD4, SV2A, SVEP1, SYCP1, SYNE1, SYT7, TBC1D15, TBC1D8, TBC1D9B, TBX21, TBXT, TCF20, TCF25, TCF7L2, TCP11L1, TFDP3, TGFB2, TGM6, THADA, THOC2, THOC6, THSD7B, TIMD4, TIMM22, TLL1, TLR4, TLX2, TLX3, TM2D1, TM4SF5, TMC1, TMEM130, TMEM154, TMEM178B, TMEM18, TMEM229A, TMEM43, TMEM65, TMEM71, TMF1, TNS1, TOLLIP, TP53, TPCN2, TPX2, TRAF7, TRANK1, TRHDE, TRIM44, TRIM69, TRIO, TRMT6, TRPC3, TRPM2, TRRAP, TSC1, TSC22D4, TSPAN2, TTC7A, TTLL9, TTN, TUBGCP2, TUT7, TVP23C, UBE2Q1, UBR2, UFL1, UGT2A1, UGT2A3, UNC79, UNC80, USH2A, USP22, USP31, USP35, USP45, UTRN, UVSSA, VAMP5, VAT1L, VEPH1, VNN1, VPS13A, WDR27, WDR70, WIF1, XAGE2, ZBBX, ZBTB46, ZC3H13, ZC3H18, ZFAT, ZFP28, ZFP36L1, ZMAT4, ZNF132, ZNF251, ZNF263, ZNF296, ZNF311, ZNF320, ZNF354A, ZNF365, ZNF383, ZNF416, ZNF418, ZNF429, ZNF430, ZNF454, ZNF483, ZNF492, ZNF555, ZNF600, ZNF649, ZNF678, ZNF716, ZNF829, ZNF835, ZSCAN25
